Gene lists read by software from the paper's tables and supplementary files (Rummagene). Names were converted to human gene symbols, whatever the organism studied; row order is not kept.

Genes (5): IL6, CD55, CD59, HPRT1, CD46
Column: ijms-22-03105.nxml--Primer
Caption: genes encoding complement components C5aR, CD46, CD55, CD59, and pro-inflammatory cytokines TNFα and IL-6 (**Table 1**)  Oligonucleotides used for qPCR analysisHPRT1C5aRCD46CD55CD59TNFαIL6

Paper: PMC8003014
